Paper: PMC11328671 (part 4 of 5)
Gene lists read by software from the paper's tables and supplementary files (Rummagene). Names were converted to human gene symbols, whatever the organism studied; row order is not kept.

Column: jitc-12-4-s003.pdf-298-OR8B8
Genes (55): LTO1, OR8D1, OR8D2, OR8D4, OR8G1, OR8G5, OR8H1, OR8H2, OR8H3, OR8I2, OR8J1, OR8J3, OR8K1, OR8K3, OR8K5, OR8S1, OR8U1, OR8U8, OR9A2, OR9A4, OR9G4, OR9G9, OR9I1, OR9K2, OR9Q1, OR9Q2, ORAI1, ORAI2, ORAI3, ORC1, ORC2, ORC3, ORC4, ORC5, ORC6, ORM1, ORM2, ORMDL1, ORMDL2, ORMDL3, OS9, OSBP, OSBP2, OSBPL10, OSBPL11, OSBPL1A, OSBPL2, OSBPL3, OSBPL5, OSBPL6, OSBPL7, OSBPL8, OSBPL9, OSCAR, OSCP1

Column: jitc-12-4-s003.pdf-299-OSER1
Genes (47): OSGEP, OSGEPL1, OSGIN1, OSGIN2, OSM, OSMR, OSR1, OSR2, OST4, OSTC, OSTF1, OSTM1, OSTN, OTC, OTOA, OTOF, OTOG, OTOGL, OTOL1, OTOP1, OTOP2, OTOP3, OTOR, OTOS, OTP, OTUB1, OTUB2, OTUD1, OTUD3, OTUD4, OTUD5, OTUD6A, OTUD6B, OTUD7A, OTUD7B, OTULIN, OTX1, OTX2, OVCA2, OVCH1, OVCH2, OVGP1, OVOL1, OVOL2, OVOL3, OXA1L, OXCT1

Column: jitc-12-4-s003.pdf-301-PACRG-AS1
Genes (54): PACRGL, PACS1, PACS2, PACSIN1, PACSIN2, PACSIN3, PADI1, PADI2, PADI3, PADI4, PADI6, PAEP, PAF1, PAFAH1B1, PAFAH1B2, PAFAH1B3, PAFAH2, PAG1, PAGE1, PAGE2, PAGE2B, PAGE3, PAGE4, PAGE5, PAGR1, PAH, PAICS, PAIP1, PAIP2, PAIP2B, PAK1, PAK1IP1, PAK2, PAK3, PAK4, PAK5, PAK6, PALB2, PALD1, PALLD, PALM, PALM2AKAP2, PALM3, PALMD, PAM, PAM16, PAMR1, PAN2, PAN3, PANK1, PANK2, PANK3, PANK4, PANO1

Column: jitc-12-4-s003.pdf-302-PANX1
Genes (50): ACP7, PANX2, PANX3, PAOX, PAPLN, PAPOLA, PAPOLB, PAPOLG, PAPPA, PAPPA2, PAPSS1, PAPSS2, PAQR3, PAQR4, PAQR5, PAQR6, PAQR7, PAQR8, PAQR9, PARD3, PARD3B, PARD6A, PARD6B, PARD6G, PARG, PARK7, PARL, PARM1, PARN, PARP1, PARP10, PARP11, PARP12, PARP14, PARP15, PARP16, PARP2, PARP3, PARP4, PARP6, PARP8, PARP9, PARPBP, PARS2, PARVA, PARVB, PRKN, TENT2, TENT4A, TENT4B

Column: jitc-12-4-s003.pdf-303-PARVG
Genes (39): PASD1, PASK, PATE1, PATE2, PATE3, PATE4, PATL1, PATL2, PATZ1, PAWR, PAX1, PAX2, PAX3, PAX4, PAX5, PAX6, PAX7, PAX8, PAX9, PAXBP1, PAXIP1, PBDC1, PBK, PBLD, PBOV1, PBRM1, PBX1, PBX2, PBX3, PBX4, PBXIP1, PC, PCBD1, PCBD2, PCBP1, PCBP2, PCBP3, PCBP4, PCCA

Column: jitc-12-4-s003.pdf-304-PCCB
Genes (51): PCDH1, PCDH10, PCDH11X, PCDH11Y, PCDH12, PCDH15, PCDH17, PCDH18, PCDH19, PCDH20, PCDH7, PCDH8, PCDH9, PCDHA1, PCDHA10, PCDHA11, PCDHA12, PCDHA13, PCDHA2, PCDHA3, PCDHA4, PCDHA5, PCDHA6, PCDHA7, PCDHA8, PCDHA9, PCDHAC1, PCDHAC2, PCDHB1, PCDHB10, PCDHB11, PCDHB12, PCDHB13, PCDHB14, PCDHB15, PCDHB16, PCDHB2, PCDHB3, PCDHB4, PCDHB5, PCDHB6, PCDHB7, PCDHB8, PCDHB9, PCDHGA1, PCDHGA10, PCDHGA11, PCDHGA12, PCDHGA2, PCDHGA3, PCDHGA4

Column: jitc-12-4-s003.pdf-305-PCDHGA5
Genes (51): PCDHGA6, PCDHGA7, PCDHGA8, PCDHGA9, PCDHGB1, PCDHGB2, PCDHGB3, PCDHGB4, PCDHGB5, PCDHGB6, PCDHGB7, PCDHGC3, PCDHGC4, PCDHGC5, PCED1A, PCED1B, PCF11, PCGF1, PCGF2, PCGF3, PCGF5, PCGF6, PCID2, PCIF1, PCK1, PCK2, PCLO, PCM1, PCMT1, PCMTD1, PCMTD2, PCNA, PCNP, PCNT, PCNX1, PCNX2, PCNX3, PCNX4, PCOLCE, PCOLCE2, PCP2, PCP4, PCP4L1, PCSK1, PCSK1N, PCSK2, PCSK4, PCSK5, PCSK6, PCSK7, PCSK9

Column: jitc-12-4-s003.pdf-306-PCTP
Genes (53): GATD1, PCYOX1, PCYOX1L, PCYT1A, PCYT1B, PCYT2, PDAP1, PDC, PDCD1, PDCD10, PDCD11, PDCD1LG2, PDCD2, PDCD2L, PDCD4, PDCD5, PDCD6, PDCD6IP, PDCD7, PDCL, PDCL2, PDCL3, PDE10A, PDE11A, PDE12, PDE1A, PDE1B, PDE1C, PDE2A, PDE3A, PDE3B, PDE4A, PDE4B, PDE4C, PDE4D, PDE4DIP, PDE5A, PDE6A, PDE6B, PDE6C, PDE6D, PDE6G, PDE6H, PDE7A, PDE7B, PDE8A, PDE8B, PDE9A, PDF, PDGFA, PDGFB, PDGFC, PDGFD

Column: jitc-12-4-s003.pdf-307-PDGFRA
Genes (52): NHERF4, PDGFRB, PDGFRL, PDHA1, PDHA2, PDHB, PDHX, PDIA2, PDIA3, PDIA4, PDIA5, PDIA6, PDIK1L, PDILT, PDK1, PDK2, PDK3, PDK4, PDLIM1, PDLIM2, PDLIM3, PDLIM4, PDLIM5, PDLIM7, PDP1, PDP2, PDPK1, PDPN, PDPR, PDRG1, PDS5A, PDS5B, PDSS1, PDSS2, PDX1, PDXDC1, PDXK, PDXP, PDYN, PDZD11, PDZD2, PDZD4, PDZD7, PDZD8, PDZD9, PDZK1, PDZK1IP1, PDZRN3, PDZRN4, PEA15, PEAK1, PEAR1

Column: jitc-12-4-s003.pdf-308-PEBP1
Genes (55): PEBP4, PECAM1, PECR, PEF1, PEG10, PEG3, PELI1, PELI2, PELI3, PELO, PELP1, PEMT, PENK, PEPD, PER1, PER2, PER3, PERM1, PERP, PES1, PET100, PET117, PEX1, PEX10, PEX11A, PEX11B, PEX11G, PEX12, PEX13, PEX14, PEX16, PEX19, PEX2, PEX26, PEX3, PEX5, PEX5L, PEX6, PEX7, PF4, PF4V1, PFAS, PFDN1, PFDN2, PFDN4, PFDN5, PFDN6, PFKFB1, PFKFB2, PFKFB3, PFKFB4, PFKL, PFKM, PFKP, PFN1

Column: jitc-12-4-s003.pdf-309-PFN1P2
Genes (51): PFN2, PFN3, PFN4, PGA3, PGA4, PGA5, PGAM1, PGAM2, PGAM4, PGAM5, PGAP1, PGAP2, PGAP3, PGBD1, PGBD2, PGBD3, PGBD4, PGBD5, PGC, PGD, PGF, PGGT1B, PGK1, PGK2, PGLS, PGLYRP1, PGLYRP2, PGLYRP3, PGLYRP4, PGM1, PGM2, PGM2L1, PGM3, PGM5, PGP, PGPEP1, PGPEP1L, PGR, PGRMC1, PGRMC2, PGS1, PHACTR1, PHACTR2, PHACTR3, PHACTR4, PHAX, PHB1, PHB2, PHC1, PHC2, PHC3

Column: jitc-12-4-s003.pdf-311-PI4KAP1
Genes (53): CIMAP3, DNAAF6, PI4KB, PIANP, PIAS1, PIAS2, PIAS3, PIAS4, PIBF1, PICALM, PICK1, PID1, PIDD1, PIEZO1, PIEZO2, PIF1, PIGA, PIGB, PIGBOS1, PIGC, PIGF, PIGG, PIGH, PIGK, PIGL, PIGM, PIGN, PIGO, PIGP, PIGQ, PIGR, PIGS, PIGT, PIGU, PIGV, PIGW, PIGX, PIGZ, PIH1D1, PIH1D2, PIK3AP1, PIK3C2A, PIK3C2B, PIK3C2G, PIK3C3, PIK3CA, PIK3CB, PIK3CD, PIK3CG, PIK3IP1, PIK3R1, PIK3R2, PIK3R3

Column: jitc-12-4-s003.pdf-312-PIK3R4
Genes (46): PIK3R5, PIK3R6, PIKFYVE, PILRA, PILRB, PIM1, PIM2, PIM3, PIN1, PIN4, PINK1, PINLYP, PINX1, PIP, PIP4K2A, PIP4K2B, PIP4K2C, PIP5K1A, PIP5K1B, PIP5K1C, PIP5KL1, PIPOX, PIR, PIRT, PISD, PITHD1, PITPNA, PITPNB, PITPNC1, PITPNM1, PITPNM2, PITPNM3, PITRM1, PITX1, PITX2, PITX3, PIWIL1, PIWIL2, PIWIL3, PIWIL4, PJA1, PJA2, PKD1, PKD1L1, PKD1L2, PKD1L3

Column: jitc-12-4-s003.pdf-313-PKD2
Genes (51): PKD2L1, PKD2L2, PKDCC, PKDREJ, PKHD1, PKHD1L1, PKIA, PKIB, PKIG, PKLR, PKM, PKMYT1, PKN1, PKN2, PKN3, PKNOX1, PKNOX2, PKP1, PKP2, PKP3, PKP4, PLA1A, PLA2G10, PLA2G12A, PLA2G12B, PLA2G15, PLA2G1B, PLA2G2A, PLA2G2C, PLA2G2D, PLA2G2E, PLA2G2F, PLA2G3, PLA2G4A, PLA2G4B, PLA2G4C, PLA2G4D, PLA2G4E, PLA2G4F, PLA2G5, PLA2G6, PLA2G7, PLA2R1, PLAA, PLAAT3, PLAC1, PLAC8, PLAC8L1, PLAC9, PLAG1, PLAGL1

Column: jitc-12-4-s003.pdf-314-PLAGL2
Genes (51): PLAT, PLAU, PLAUR, PLB1, PLBD1, PLBD2, PLCB1, PLCB2, PLCB3, PLCB4, PLCD1, PLCD3, PLCD4, PLCE1, PLCG1, PLCG2, PLCH1, PLCH2, PLCL1, PLCL2, PLCXD1, PLCXD2, PLCXD3, PLCZ1, PLD1, PLD2, PLD3, PLD4, PLD5, PLD6, PLEC, PLEK, PLEK2, PLEKHA1, PLEKHA2, PLEKHA3, PLEKHA4, PLEKHA5, PLEKHA6, PLEKHA7, PLEKHA8, PLEKHB1, PLEKHB2, PLEKHD1, PLEKHF1, PLEKHF2, PLEKHG1, PLEKHG2, PLEKHG3, PLEKHG4, PLEKHG4B

Column: jitc-12-4-s003.pdf-315-PLEKHG5
Genes (54): PLEKHG6, PLEKHG7, PLEKHH1, PLEKHH2, PLEKHH3, PLEKHJ1, PLEKHM1, PLEKHM2, PLEKHM3, PLEKHN1, PLEKHO1, PLEKHO2, PLEKHS1, PLET1, PLG, PLGLB1, PLGLB2, PLGRKT, PLIN1, PLIN2, PLIN3, PLIN4, PLIN5, PLK1, PLK2, PLK3, PLK4, PLK5, PLLP, PLN, PLOD1, PLOD2, PLOD3, PLP1, PLP2, PLRG1, PLS1, PLS3, PLSCR1, PLSCR2, PLSCR3, PLSCR4, PLSCR5, PLTP, PLVAP, PLXDC1, PLXDC2, PLXNA1, PLXNA2, PLXNA3, PLXNA4, PLXNB1, PLXNB2, PLXNB3

Column: jitc-12-4-s003.pdf-316-PLXNC1
Genes (47): PLXND1, PM20D1, PM20D2, PMAIP1, PMCH, PMEL, PMEPA1, PMF1, PMF1-BGLAP, PMFBP1, PML, PMM1, PMM2, PMP2, PMP22, PMPCA, PMPCB, PMS1, PMS2, PMVK, PNCK, PNISR, PNKD, PNKP, PNLDC1, PNLIP, PNLIPRP1, PNLIPRP2, PNLIPRP3, PNMA1, PNMA2, PNMA3, PNMA5, PNMA6A, PNMA8A, PNMA8B, PNMT, PNN, PNO1, PNOC, PNP, PNPLA1, PNPLA2, PNPLA3, PNPLA4, PNPLA5, PNPLA6

Column: jitc-12-4-s003.pdf-317-PNPLA7
Genes (57): PNPLA8, PNPO, PNPT1, PNRC1, PNRC2, POC1A, POC1B, POC1B-GALNT4, POC5, PODN, PODNL1, PODXL, PODXL2, POF1B, POFUT1, POFUT2, POGK, POGLUT1, POGZ, POLA1, POLA2, POLB, POLD1, POLD2, POLD3, POLD4, POLDIP2, POLDIP3, POLE, POLE2, POLE3, POLE4, POLG, POLG2, POLH, POLI, POLK, POLL, POLM, POLN, POLQ, POLR1A, POLR1B, POLR1C, POLR1D, POLR1E, POLR2A, POLR2B, POLR2C, POLR2D, POLR2E, POLR2F, POLR2G, POLR2H, POLR2I, POLR2J, POLR2J2

Column: jitc-12-4-s003.pdf-318-POLR2J3
Genes (49): POLR2K, POLR2L, POLR2M, POLR3A, POLR3B, POLR3C, POLR3D, POLR3E, POLR3F, POLR3G, POLR3GL, POLR3H, POLR3K, POLRMT, POM121, POM121C, POM121L12, POM121L2, POMC, POMGNT1, POMGNT2, POMK, POMP, POMT1, POMT2, POMZP3, PON1, PON2, PON3, POP1, POP4, POP5, POP7, POPDC2, POPDC3, POR, PORCN, POSTN, POT1, POTEA, POTEB, POTEB2, POTEB3, POTEC, POTED, POTEE, POTEF, POTEG, POTEH

Column: jitc-12-4-s003.pdf-319-POTEI
Genes (47): PLPP1, PLPP2, PLPP3, PLPP4, PLPP5, PLPP6, PLPP7, POTEJ, POTEM, POU1F1, POU2AF1, POU2F1, POU2F2, POU2F3, POU3F1, POU3F2, POU3F3, POU3F4, POU4F1, POU4F2, POU4F3, POU5F1, POU5F1B, POU5F2, POU6F1, POU6F2, PP2D1, PPA1, PPA2, PPAN, PPAN-P2RY11, PPARA, PPARD, PPARG, PPARGC1A, PPARGC1B, PPAT, PPBP, PPCDC, PPCS, PPDPF, PPEF1, PPEF2, PPFIA1, PPFIA2, PPFIA3, PPFIA4

Column: jitc-12-4-s003.pdf-320-PPFIBP1
Genes (55): PPFIBP2, PPHLN1, PPIA, PPIAL4A, PPIAL4C, PPIAL4E, PPIAL4G, PPIB, PPIC, PPID, PPIE, PPIF, PPIG, PPIH, PPIL1, PPIL2, PPIL3, PPIL4, PPIL6, PPIP5K1, PPIP5K2, PPL, PPM1A, PPM1B, PPM1D, PPM1E, PPM1F, PPM1G, PPM1H, PPM1J, PPM1K, PPM1L, PPM1M, PPM1N, PPME1, PPOX, PPP1CA, PPP1CB, PPP1CC, PPP1R10, PPP1R11, PPP1R12A, PPP1R12B, PPP1R12C, PPP1R13B, PPP1R13L, PPP1R14A, PPP1R14B, PPP1R14C, PPP1R14D, PPP1R15A, PPP1R15B, PPP1R16A, PPP1R16B, PPP1R17

Column: jitc-12-4-s003.pdf-321-PPP1R18
Genes (52): PPP1R1A, PPP1R1B, PPP1R1C, PPP1R2, PPP1R21, PPP1R26, PPP1R27, PPP1R2B, PPP1R2C, PPP1R35, PPP1R36, PPP1R37, PPP1R3A, PPP1R3B, PPP1R3C, PPP1R3D, PPP1R3E, PPP1R3F, PPP1R3G, PPP1R42, PPP1R7, PPP1R8, PPP1R9A, PPP1R9B, PPP2CA, PPP2CB, PPP2R1A, PPP2R1B, PPP2R2A, PPP2R2B, PPP2R2C, PPP2R2D, PPP2R3A, PPP2R3B, PPP2R3C, PPP2R5A, PPP2R5B, PPP2R5C, PPP2R5D, PPP2R5E, PPP3CA, PPP3CB, PPP3CC, PPP3R1, PPP3R2, PPP4C, PPP4R1, PPP4R2, PPP4R3A, PPP4R3B, PTPA, SAXO4

Column: jitc-12-4-s003.pdf-322-PPP4R3CP
Genes (50): PPP4R4, PPP5C, PPP6C, PPP6R1, PPP6R2, PPP6R3, PPRC1, PPT1, PPT2, PPTC7, PPWD1, PPY, PQBP1, PRAC1, PRAC2, PRADC1, PRAF2, PRAM1, PRAME, PRAMEF1, PRAMEF10, PRAMEF11, PRAMEF12, PRAMEF14, PRAMEF15, PRAMEF17, PRAMEF19, PRAMEF2, PRAMEF20, PRAMEF22, PRAMEF25, PRAMEF26, PRAMEF4, PRAMEF5, PRAMEF6, PRAMEF7, PRAMEF8, PRAP1, PRB1, PRB2, PRB3, PRB4, PRC1, PRCC, PRCD, PRCP, PRDM1, SLC66A1, SLC66A2, SLC66A3

Column: jitc-12-4-s003.pdf-323-PRDM10
Genes (51): PRDM11, PRDM12, PRDM13, PRDM14, PRDM15, PRDM16, PRDM2, PRDM4, PRDM5, PRDM6, PRDM7, PRDM8, PRDM9, PRDX1, PRDX2, PRDX3, PRDX4, PRDX5, PRDX6, PREB, PRELID1, PRELID2, PRELP, PREP, PREPL, PREX1, PREX2, PRF1, PRG2, PRG3, PRG4, PRH1, PRH2, PRICKLE1, PRICKLE2, PRICKLE3, PRICKLE4, PRIM1, PRIM2, PRIMA1, PRIMPOL, PRKAA1, PRKAA2, PRKAB1, PRKAB2, PRKACA, PRKACB, PRKACG, PRKAG1, PRKAG2, PRKAG3

Column: jitc-12-4-s003.pdf-324-PRKAR1A
Genes (46): CAVIN3, PRKAR1B, PRKAR2A, PRKAR2B, PRKCA, PRKCB, PRKCD, PRKCE, PRKCG, PRKCH, PRKCI, PRKCQ, PRKCSH, PRKCZ, PRKD1, PRKD2, PRKD3, PRKDC, PRKG1, PRKG2, PRKRA, PRKRIP1, PRKX, PRL, PRLH, PRLHR, PRLR, PRM1, PRM2, PRM3, PRMT1, PRMT2, PRMT3, PRMT5, PRMT6, PRMT7, PRMT8, PRMT9, PRND, PRNP, PROB1, PROC, PROCA1, PROCR, PRODH, THAP12

Column: jitc-12-4-s003.pdf-325-PRODH2
Genes (53): OPRPN, PLPBP, PROK1, PROK2, PROKR1, PROKR2, PROM1, PROM2, PROP1, PROS1, PROSER1, PROSER2, PROSER3, PROX1, PROX2, PROZ, PRP4K, PRPF18, PRPF19, PRPF3, PRPF31, PRPF38A, PRPF38B, PRPF39, PRPF4, PRPF40A, PRPF40B, PRPF6, PRPF8, PRPH, PRPH2, PRPS1, PRPS1L1, PRPS2, PRPSAP1, PRPSAP2, PRR11, PRR12, PRR13, PRR14, PRR14L, PRR15, PRR15L, PRR16, PRR18, PRR19, PRR20A, PRR20B, PRR21, PRR22, PRR23A, PRR23B, PRR23C

Column: jitc-12-4-s003.pdf-326-PRR23D1
Genes (44): PRR23D2, PRR27, PRR29, PRR3, PRR30, PRR32, PRR35, PRR36, PRR4, PRR5, PRR5-ARHGAP8, PRR5L, PRR7, PRR9, PRRC1, PRRC2A, PRRC2B, PRRC2C, PRRG1, PRRG2, PRRG3, PRRG4, PRRT1, PRRT2, PRRT3, PRRT4, PRRX1, PRRX2, PRSS1, PRSS12, PRSS16, PRSS21, PRSS22, PRSS23, PRSS27, PRSS3, PRSS33, PRSS35, PRSS36, PRSS37, PRSS38, PRSS41, PRSS48, PRSS50

Column: jitc-12-4-s003.pdf-327-PRSS53
Genes (53): PRSS54, PRSS55, PRSS56, PRSS57, PRSS58, PRSS8, PRTFDC1, PRTG, PRTN3, PRUNE1, PRUNE2, PRX, PSAP, PSAPL1, PSAT1, PSCA, PSD, PSD2, PSD3, PSD4, PSEN1, PSEN2, PSENEN, PSG1, PSG11, PSG2, PSG3, PSG4, PSG5, PSG6, PSG7, PSG8, PSG9, PSIP1, PSKH1, PSKH2, PSMA1, PSMA2, PSMA3, PSMA4, PSMA5, PSMA6, PSMA7, PSMA8, PSMB1, PSMB10, PSMB11, PSMB2, PSMB3, PSMB4, PSMB5, PSMB6, PSMB7

Column: jitc-12-4-s003.pdf-328-PSMB8
Genes (51): PSMB9, PSMC1, PSMC2, PSMC3, PSMC3IP, PSMC4, PSMC5, PSMC6, PSMD1, PSMD10, PSMD11, PSMD12, PSMD13, PSMD14, PSMD2, PSMD3, PSMD4, PSMD5, PSMD6, PSMD7, PSMD8, PSMD9, PSME1, PSME2, PSME3, PSME4, PSMF1, PSMG1, PSMG2, PSMG3, PSMG4, PSORS1C1, PSORS1C2, PSPC1, PSPH, PSPN, PSRC1, PSTK, PSTPIP1, PSTPIP2, PTAFR, PTAR1, PTBP1, PTBP2, PTBP3, PTCD1, PTCD2, PTCD3, PTCH1, PTCH2, PTCHD1

Column: jitc-12-4-s003.pdf-330-PTPN14
Genes (52): CAVIN1, PTPN18, PTPN2, PTPN20, PTPN21, PTPN22, PTPN23, PTPN3, PTPN4, PTPN5, PTPN6, PTPN7, PTPN9, PTPRA, PTPRB, PTPRC, PTPRCAP, PTPRD, PTPRE, PTPRF, PTPRG, PTPRH, PTPRJ, PTPRK, PTPRM, PTPRN, PTPRN2, PTPRO, PTPRQ, PTPRR, PTPRS, PTPRT, PTPRU, PTPRZ1, PTRH1, PTRH2, PTRHD1, PTS, PTTG1, PTTG1IP, PTTG2, PTX3, PTX4, PUF60, PUM1, PUM2, PURA, PURB, PURG, PUS1, PUS10, PUS3

Column: jitc-12-4-s003.pdf-331-PUS7
Genes (42): NECTIN1, NECTIN2, NECTIN3, NECTIN4, PUS7L, PUSL1, PVALB, PVR, PVRIG, PWP1, PWP2, PWWP2A, PWWP2B, PXDC1, PXDN, PXDNL, PXK, PXMP2, PXMP4, PXN, PXT1, PXYLP1, PYCARD, PYCR1, PYCR2, PYCR3, PYDC1, PYDC2, PYGB, PYGL, PYGM, PYGO1, PYGO2, PYHIN1, PYROXD1, PYROXD2, PYURF, PYY, PZP, QDPR, QKI, QPCT

Column: jitc-12-4-s003.pdf-332-QPCTL
Genes (55): QPRT, QRFP, QRFPR, QRICH1, QRICH2, QRSL1, QSER1, QSOX1, QSOX2, QTRT1, QTRT2, R3HCC1, R3HCC1L, R3HDM1, R3HDM2, R3HDM4, R3HDML, RAB10, RAB11A, RAB11B, RAB11FIP1, RAB11FIP2, RAB11FIP3, RAB11FIP4, RAB11FIP5, RAB12, RAB13, RAB14, RAB15, RAB17, RAB18, RAB19, RAB1A, RAB1B, RAB20, RAB21, RAB22A, RAB23, RAB24, RAB25, RAB26, RAB27A, RAB27B, RAB28, RAB29, RAB2A, RAB2B, RAB30, RAB31, RAB32, RAB33A, RAB33B, RAB34, RAB35, RAB36

Column: jitc-12-4-s003.pdf-333-RAB37
Genes (53): RAB38, RAB39A, RAB39B, RAB3A, RAB3B, RAB3C, RAB3D, RAB3GAP1, RAB3GAP2, RAB3IL1, RAB3IP, RAB40A, RAB40AL, RAB40B, RAB40C, RAB41, RAB42, RAB43, RAB44, RAB4A, RAB4B, RAB5A, RAB5B, RAB5C, RAB6A, RAB6B, RAB6C, RAB7A, RAB8A, RAB8B, RAB9A, RAB9B, RABAC1, RABEP1, RABEP2, RABEPK, RABGAP1, RABGAP1L, RABGEF1, RABGGTA, RABGGTB, RABIF, RABL2A, RABL2B, RABL3, RABL6, RAC1, RAC2, RAC3, RACGAP1, RAD1, RAD17, RAD18

Column: jitc-12-4-s003.pdf-334-RAD21
Genes (48): RAD21L1, RAD23A, RAD23B, RAD50, RAD51, RAD51AP1, RAD51AP2, RAD51B, RAD51C, RAD51D, RAD52, RAD54B, RAD54L, RAD54L2, RAD9A, RAD9B, RADIL, RAE1, RAET1E, RAET1G, RAET1L, RAF1, RAG1, RAG2, RAI1, RAI14, RAI2, RALA, RALB, RALBP1, RALGAPA1, RALGAPA2, RALGAPB, RALGDS, RALGPS1, RALGPS2, RALY, RALYL, RAMP1, RAMP2, RAMP3, RAN, RANBP1, RANBP10, RANBP17, RANBP2, RANBP3, RANBP3L

Column: jitc-12-4-s003.pdf-335-RANBP6
Genes (51): PLAAT4, RANBP9, RANGAP1, RANGRF, RAP1A, RAP1B, RAP1GAP, RAP1GAP2, RAP1GDS1, RAP2A, RAP2B, RAP2C, RAPGEF1, RAPGEF2, RAPGEF3, RAPGEF4, RAPGEF5, RAPGEF6, RAPGEFL1, RAPH1, RAPSN, RARA, RARB, RARG, RARRES1, RARRES2, RARS1, RARS2, RASA1, RASA2, RASA3, RASA4, RASA4B, RASAL1, RASAL2, RASAL3, RASD1, RASD2, RASEF, RASGEF1A, RASGEF1B, RASGEF1C, RASGRF1, RASGRF2, RASGRP1, RASGRP2, RASGRP3, RASGRP4, RASIP1, RASL10A, RASL10B

Column: jitc-12-4-s003.pdf-336-RASL11A
Genes (52): RASL11B, RASL12, RASSF1, RASSF10, RASSF2, RASSF3, RASSF4, RASSF5, RASSF6, RASSF7, RASSF8, RASSF9, RAVER1, RAVER2, RAX, RAX2, RB1, RB1CC1, RBAK, RBAK-RBAKDN, RBBP4, RBBP5, RBBP6, RBBP7, RBBP8, RBBP8NL, RBBP9, RBCK1, RBFA, RBFOX1, RBFOX2, RBFOX3, RBKS, RBL1, RBL2, RBM10, RBM11, RBM12, RBM12B, RBM14, RBM14-RBM4, RBM15, RBM15B, RBM17, RBM18, RBM19, RBM20, RBM22, RBM23, RBM24, RBM25, RBM26

Column: jitc-12-4-s003.pdf-337-RBM26-AS1
Genes (49): RBM27, RBM28, RBM3, RBM33, RBM34, RBM38, RBM39, RBM4, RBM41, RBM42, RBM43, RBM44, RBM45, RBM46, RBM47, RBM48, RBM4B, RBM5, RBM6, RBM7, RBM8A, RBMS1, RBMS2, RBMS3, RBMX, RBMX2, RBMXL1, RBMXL2, RBMXL3, RBMY1A1, RBMY1B, RBMY1D, RBMY1E, RBMY1F, RBMY1J, RBP1, RBP2, RBP3, RBP4, RBP5, RBP7, RBPJ, RBPJL, RBPMS, RBPMS2, RBSN, RBX1, RC3H1, RC3H2

Column: jitc-12-4-s003.pdf-338-RCAN1
Genes (54): RCAN2, RCAN3, RCBTB1, RCBTB2, RCC1, RCC2, RCCD1, RCE1, RCHY1, RCL1, RCN1, RCN2, RCN3, RCOR1, RCOR2, RCOR3, RCSD1, RCVRN, RD3, RD3L, RDH10, RDH11, RDH12, RDH13, RDH14, RDH16, RDH5, RDH8, RDM1, RDX, REC114, REC8, RECK, RECQL, RECQL4, RECQL5, REEP1, REEP2, REEP3, REEP4, REEP5, REEP6, REG1A, REG1B, REG3A, REG3G, REG4, REL, RELA, RELB, RELL1, RELL2, RELN, RELT

Column: jitc-12-4-s003.pdf-339-REM1
Genes (51): COP1, REM2, REN, RENBP, REP15, REPIN1, REPS1, REPS2, RER1, RERE, RERG, RERGL, RESP18, REST, RET, RETN, RETNLB, RETSAT, REV1, REV3L, REXO1, REXO2, REXO4, RFC1, RFC2, RFC3, RFC4, RFC5, RFESD, RFFL, RFK, RFNG, RFPL1, RFPL2, RFPL3, RFPL4A, RFPL4AL1, RFPL4B, RFT1, RFTN1, RFTN2, RFWD3, RFX1, RFX2, RFX3, RFX4, RFX5, RFX6, RFX7, RFX8, RFXANK

Column: jitc-12-4-s003.pdf-340-RFXAP
Genes (55): RGCC, RGL1, RGL2, RGL3, RGL4, RGMA, RGMB, RGN, RGP1, RGPD1, RGPD2, RGPD3, RGPD4, RGPD5, RGPD6, RGPD8, RGR, RGS1, RGS10, RGS11, RGS12, RGS13, RGS14, RGS16, RGS17, RGS18, RGS19, RGS2, RGS20, RGS21, RGS22, RGS3, RGS4, RGS5, RGS6, RGS7, RGS7BP, RGS8, RGS9, RGS9BP, RGSL1, RHAG, RHBDD1, RHBDD2, RHBDD3, RHBDF1, RHBDF2, RHBDL1, RHBDL2, RHBDL3, RHBG, RHCE, RHCG, RTL5, RTL9

Column: jitc-12-4-s003.pdf-341-RHD
Genes (54): RHEB, RHEBL1, RHNO1, RHO, RHOA, RHOB, RHOBTB1, RHOBTB2, RHOBTB3, RHOC, RHOD, RHOF, RHOG, RHOH, RHOJ, RHOQ, RHOT1, RHOT2, RHOU, RHOV, RHOXF1, RHOXF2, RHOXF2B, RHPN1, RHPN2, RIBC1, RIBC2, RIC1, RIC3, RIC8A, RIC8B, RICTOR, RIF1, RIIAD1, RILP, RILPL1, RILPL2, RIMBP2, RIMBP3, RIMBP3B, RIMBP3C, RIMKLA, RIMKLB, RIMS1, RIMS2, RIMS3, RIMS4, RIN1, RIN2, RIN3, RING1, RINL, RINT1, RIOK1

Column: jitc-12-4-s003.pdf-343-RNF103
Genes (52): ARK2C, RNF103-CHMP3, RNF11, RNF111, RNF112, RNF113A, RNF113B, RNF114, RNF115, RNF121, RNF122, RNF123, RNF125, RNF126, RNF128, RNF13, RNF130, RNF133, RNF135, RNF138, RNF139, RNF14, RNF141, RNF144A, RNF144B, RNF145, RNF146, RNF148, RNF149, RNF150, RNF151, RNF152, RNF157, RNF166, RNF167, RNF168, RNF169, RNF17, RNF170, RNF175, RNF180, RNF181, RNF182, RNF183, RNF185, RNF186, RNF187, RNF19A, RNF19B, RNF2, RNF20, RNF207

Column: jitc-12-4-s003.pdf-344-RNF208
Genes (41): MRM3, OBI1, RNF212, RNF212B, RNF213, RNF214, RNF215, RNF216, RNF217, RNF220, RNF222, RNF223, RNF224, RNF225, RNF24, RNF25, RNF26, RNF31, RNF32, RNF34, RNF38, RNF39, RNF4, RNF40, RNF41, RNF43, RNF44, RNF5, RNF6, RNF7, RNF8, RNFT1, RNFT2, RNGTT, RNH1, RNLS, RNMT, RNPC3, RNPEP, RNPEPL1, RNPS1

Column: jitc-12-4-s003.pdf-346-RPA4
Genes (40): RPAIN, RPAP1, RPAP2, RPAP3, RPE, RPE65, RPEL1, RPF1, RPF2, RPGR, RPGRIP1, RPGRIP1L, RPH3A, RPH3AL, RPIA, RPL10, RPL10A, RPL10L, RPL11, RPL12, RPL13, RPL13A, RPL14, RPL15, RPL17, RPL17-C18orf32, RPL18, RPL18A, RPL19, RPL21, RPL22, RPL22L1, RPL23, RPL23A, RPL24, RPL26, RPL26L1, RPL27, RPL27A, RPL28

Column: jitc-12-4-s003.pdf-348-RPS15
Genes (47): CNOT9, RPS15A, RPS16, RPS17, RPS18, RPS19, RPS19BP1, RPS2, RPS20, RPS21, RPS23, RPS24, RPS25, RPS26, RPS27, RPS27A, RPS27L, RPS28, RPS29, RPS3, RPS3A, RPS4X, RPS4Y1, RPS4Y2, RPS5, RPS6, RPS6KA1, RPS6KA2, RPS6KA3, RPS6KA4, RPS6KA5, RPS6KA6, RPS6KB1, RPS6KB2, RPS6KC1, RPS6KL1, RPS7, RPS8, RPS9, RPSA, RPSA2, RPTN, RPTOR, RPUSD1, RPUSD2, RPUSD3, RPUSD4

Column: jitc-12-4-s003.pdf-349-RRAD
Genes (51): CPLANE2, DDI2, METTL25B, RRAGA, RRAGB, RRAGC, RRAGD, RRAS, RRAS2, RRBP1, RREB1, RRH, RRM1, RRM2, RRM2B, RRN3, RRP1, RRP12, RRP15, RRP1B, RRP36, RRP7A, RRP8, RRP9, RRS1, RS1, RSAD1, RSAD2, RSBN1, RSBN1L, RSF1, RSL1D1, RSL24D1, RSPH1, RSPH10B, RSPH14, RSPH3, RSPH4A, RSPH6A, RSPH9, RSPO1, RSPO2, RSPO3, RSPO4, RSPRY1, RSRC1, RSRC2, RSRP1, RSU1, RTBDN, RTCA

Column: jitc-12-4-s003.pdf-351-RYR3
Genes (50): S100A1, S100A10, S100A11, S100A12, S100A13, S100A14, S100A16, S100A2, S100A3, S100A4, S100A5, S100A6, S100A7, S100A7A, S100A8, S100A9, S100B, S100G, S100P, S100PBP, S100Z, S1PR1, S1PR2, S1PR3, S1PR4, S1PR5, SAA1, SAA2, SAA2-SAA4, SAA4, SAAL1, SAC3D1, SACM1L, SACS, SAE1, SAFB, SAFB2, SAG, SAGE1, SALL1, SALL2, SALL3, SALL4, SAMD1, SAMD10, SAMD11, SAMD12, SAMD13, SAMD14, SAMD15

Column: jitc-12-4-s003.pdf-352-SAMD3
Genes (48): SAMD4A, SAMD4B, SAMD5, SAMD7, SAMD8, SAMD9, SAMD9L, SAMHD1, SAMM50, SAMSN1, SAP130, SAP18, SAP25, SAP30, SAP30BP, SAP30L, SAPCD1, SAPCD2, SAR1A, SAR1B, SARAF, SARDH, SARM1, SARNP, SARS2, SART1, SART3, SASH1, SASH3, SASS6, SAT1, SAT2, SATB1, SATB2, SATL1, SAV1, SAXO1, SAXO2, SAYSD1, SBDS, SBF1, SBF2, SBK1, SBK2, SBK3, SBNO1, SBNO2, SBSN

Column: jitc-12-4-s003.pdf-353-SBSPON
Genes (30): SC5D, SCAF1, SCAF11, SCAF4, SCAF8, SCAI, SCAMP1, SCAMP2, SCAMP3, SCAMP4, SCAMP5, SCAND1, SCAP, SCAPER, SCARA3, SCARA5, SCARB1, SCARB2, SCARF1, SCARF2, SCART1, SCCPDH, SCD, SCD5, SCEL, SCFD1, SCFD2, SCG2, SCG3, SCG5

Column: jitc-12-4-s003.pdf-354-SCGB1A1
Genes (53): SCGB1C1, SCGB1C2, SCGB1D1, SCGB1D2, SCGB1D4, SCGB2A1, SCGB2A2, SCGB2B2, SCGB3A1, SCGB3A2, SCGN, SCHIP1, SCIMP, SCIN, SCLT1, SCLY, SCMH1, SCML1, SCML2, SCML4, SCN10A, SCN11A, SCN1A, SCN1B, SCN2A, SCN2B, SCN3A, SCN3B, SCN4A, SCN4B, SCN5A, SCN7A, SCN8A, SCN9A, SCNM1, SCNN1A, SCNN1B, SCNN1D, SCNN1G, SCO1, SCO2, SCOC, SCP2, SCP2D1, SCPEP1, SCRG1, SCRIB, SCRN1, SCRN2, SCRN3, SCRT1, SCRT2, SCT

Column: jitc-12-4-s003.pdf-355-SCTR
Genes (49): CAVIN2, ENTR1, SCUBE1, SCUBE2, SCUBE3, SCX, SCYL1, SCYL2, SCYL3, SDAD1, SDC1, SDC2, SDC3, SDC4, SDCBP, SDCBP2, SDCCAG8, SDE2, SDF2, SDF2L1, SDF4, SDHA, SDHAF1, SDHAF2, SDHAF3, SDHAF4, SDHB, SDHC, SDHD, SDK1, SDK2, SDR16C5, SDR39U1, SDR42E1, SDR9C7, SDS, SDSL, SEBOX, SEC11A, SEC11C, SEC13, SEC14L1, SEC14L2, SEC14L3, SEC14L4, SEC14L5, SEC14L6, SEC16A, SEC16B

Column: jitc-12-4-s003.pdf-356-SEC22A
Genes (54): SEC22B, SEC22C, SEC23A, SEC23B, SEC23IP, SEC24A, SEC24B, SEC24C, SEC24D, SEC31A, SEC31B, SEC61A1, SEC61A2, SEC61B, SEC61G, SEC62, SEC63, SECISBP2, SECISBP2L, SECTM1, SEH1L, SEL1L, SEL1L2, SEL1L3, SELE, SELENBP1, SELENOK, SELENOM, SELENOO, SELENOT, SELENOV, SELL, SELP, SELPLG, SEMA3A, SEMA3B, SEMA3C, SEMA3D, SEMA3E, SEMA3F, SEMA3G, SEMA4A, SEMA4B, SEMA4C, SEMA4D, SEMA4F, SEMA4G, SEMA5A, SEMA5B, SEMA6A, SEMA6B, SEMA6C, SEMA6D, SEMA7A

Column: jitc-12-4-s003.pdf-357-SEMG1
Genes (31): SELENON, SELENOP, SELENOW, SEMG2, SENP1, SENP2, SENP3, SENP5, SENP6, SENP7, SENP8, SEPHS1, SEPHS2, SEPSECS, SERAC1, SERBP1, SERF1B, SERF2, SERGEF, SERHL2, SERINC1, SERINC2, SERINC3, SERINC4, SERINC5, SERP1, SERP2, SERPINA1, SERPINA10, SERPINA11, SERPINA12

Column: jitc-12-4-s003.pdf-358-SERPINA2
Genes (55): KMT5A, SERPINA3, SERPINA4, SERPINA5, SERPINA6, SERPINA7, SERPINA9, SERPINB1, SERPINB10, SERPINB11, SERPINB12, SERPINB13, SERPINB2, SERPINB3, SERPINB4, SERPINB5, SERPINB6, SERPINB7, SERPINB8, SERPINB9, SERPINC1, SERPIND1, SERPINE1, SERPINE2, SERPINE3, SERPINF1, SERPINF2, SERPING1, SERPINH1, SERPINI1, SERPINI2, SERTAD1, SERTAD2, SERTAD3, SERTAD4, SERTM1, SESN1, SESN2, SESN3, SESTD1, SET, SETBP1, SETD1A, SETD1B, SETD2, SETD3, SETD4, SETD5, SETD6, SETD7, SETD9, SETDB1, SETDB2, SETMAR, SETSIP

Column: jitc-12-4-s003.pdf-359-SETX
Genes (53): PRAG1, RSKR, SEZ6, SEZ6L, SEZ6L2, SF1, SF3A1, SF3A2, SF3A3, SF3B1, SF3B2, SF3B3, SF3B4, SF3B5, SF3B6, SFI1, SFMBT1, SFMBT2, SFN, SFPQ, SFR1, SFRP1, SFRP2, SFRP4, SFRP5, SFSWAP, SFT2D1, SFT2D2, SFT2D3, SFTA2, SFTPA1, SFTPA2, SFTPB, SFTPC, SFTPD, SFXN1, SFXN2, SFXN3, SFXN4, SFXN5, SGCA, SGCB, SGCD, SGCE, SGCG, SGCZ, SGIP1, SGK1, SGK2, SGK3, SGMS1, SGMS2, SGO1

Column: jitc-12-4-s003.pdf-360-SGOL2
Genes (50): MNMIP1, SGPL1, SGPP1, SGPP2, SGSH, SGSM1, SGSM2, SGSM3, SGTA, SGTB, SH2B1, SH2B2, SH2B3, SH2D1A, SH2D1B, SH2D2A, SH2D3A, SH2D3C, SH2D4A, SH2D4B, SH2D5, SH2D6, SH2D7, SH3BGR, SH3BGRL, SH3BGRL2, SH3BGRL3, SH3BP1, SH3BP2, SH3BP4, SH3BP5, SH3BP5L, SH3D19, SH3GL1, SH3GL2, SH3GL3, SH3GLB1, SH3GLB2, SH3KBP1, SH3PXD2A, SH3PXD2B, SH3RF1, SH3RF2, SH3RF3, SH3TC1, SH3TC2, SH3YL1, SHANK1, SHANK2, SHANK3

Column: jitc-12-4-s003.pdf-361-SHARPIN
Genes (55): SHB, SHBG, SHC1, SHC2, SHC3, SHC4, SHCBP1, SHCBP1L, SHD, SHE, SHF, SHH, SHISA2, SHISA3, SHISA4, SHISA5, SHISA6, SHISA7, SHISA8, SHISA9, SHKBP1, SHMT1, SHMT2, SHOC2, SHOX, SHOX2, SHPK, SHPRH, SHQ1, SHROOM1, SHROOM2, SHROOM3, SHROOM4, SHTN1, SI, SIAE, SIAH1, SIAH2, SIAH3, SIDT1, SIDT2, SIGIRR, SIGLEC1, SIGLEC10, SIGLEC11, SIGLEC12, SIGLEC14, SIGLEC15, SIGLEC16, SIGLEC5, SIGLEC6, SIGLEC7, SIGLEC8, SIGLEC9, SIGLECL1

Column: jitc-12-4-s003.pdf-362-SIGMAR1
Genes (53): MTREX, SIK1, SIK2, SIK3, SIKE1, SIL1, SIM1, SIM2, SIMC1, SIN3A, SIN3B, SIPA1, SIPA1L1, SIPA1L2, SIPA1L3, SIRPA, SIRPB1, SIRPB2, SIRPD, SIRPG, SIRT1, SIRT2, SIRT3, SIRT4, SIRT5, SIRT6, SIRT7, SIT1, SIVA1, SIX1, SIX2, SIX3, SIX4, SIX5, SIX6, SKA1, SKA2, SKA3, SKAP1, SKAP2, SKI, SKIC2, SKIDA1, SKIL, SKOR1, SKOR2, SKP1, SKP2, SLA, SLA2, SLAIN1, SLAIN2, SLAMF1

Column: jitc-12-4-s003.pdf-363-SLAMF6
Genes (54): SLAMF7, SLAMF8, SLAMF9, SLBP, SLC10A1, SLC10A2, SLC10A3, SLC10A4, SLC10A5, SLC10A6, SLC10A7, SLC11A1, SLC11A2, SLC12A1, SLC12A2, SLC12A3, SLC12A4, SLC12A5, SLC12A6, SLC12A7, SLC12A8, SLC12A9, SLC13A1, SLC13A2, SLC13A3, SLC13A4, SLC13A5, SLC14A1, SLC14A2, SLC15A1, SLC15A2, SLC15A3, SLC15A4, SLC15A5, SLC16A1, SLC16A10, SLC16A11, SLC16A12, SLC16A13, SLC16A14, SLC16A2, SLC16A3, SLC16A4, SLC16A5, SLC16A6, SLC16A7, SLC16A8, SLC16A9, SLC17A1, SLC17A2, SLC17A3, SLC17A4, SLC17A5, SLC17A6

Column: jitc-12-4-s003.pdf-364-SLC17A7
Genes (55): SLC17A8, SLC17A9, SLC18A1, SLC18A2, SLC18A3, SLC18B1, SLC19A1, SLC19A2, SLC19A3, SLC1A1, SLC1A2, SLC1A3, SLC1A4, SLC1A5, SLC1A6, SLC1A7, SLC20A1, SLC20A2, SLC22A1, SLC22A10, SLC22A11, SLC22A12, SLC22A13, SLC22A14, SLC22A15, SLC22A16, SLC22A17, SLC22A2, SLC22A23, SLC22A24, SLC22A25, SLC22A3, SLC22A31, SLC22A4, SLC22A5, SLC22A6, SLC22A7, SLC22A8, SLC22A9, SLC23A1, SLC23A2, SLC23A3, SLC24A1, SLC24A2, SLC24A3, SLC24A4, SLC24A5, SLC25A1, SLC25A10, SLC25A11, SLC25A12, SLC25A13, SLC25A14, SLC25A15, SLC67A1

Column: jitc-12-4-s003.pdf-365-SLC25A16
Genes (49): SLC25A17, SLC25A18, SLC25A19, SLC25A2, SLC25A20, SLC25A21, SLC25A22, SLC25A23, SLC25A24, SLC25A25, SLC25A26, SLC25A27, SLC25A28, SLC25A29, SLC25A3, SLC25A30, SLC25A31, SLC25A32, SLC25A33, SLC25A34, SLC25A35, SLC25A36, SLC25A37, SLC25A38, SLC25A39, SLC25A4, SLC25A40, SLC25A41, SLC25A42, SLC25A43, SLC25A44, SLC25A45, SLC25A46, SLC25A47, SLC25A48, SLC25A5, SLC25A51, SLC25A52, SLC25A53, SLC25A6, SLC26A1, SLC26A11, SLC26A2, SLC26A3, SLC26A4, SLC26A5, SLC26A6, SLC26A7, SLC26A8

Column: jitc-12-4-s003.pdf-366-SLC26A9
Genes (56): SLC27A1, SLC27A2, SLC27A3, SLC27A4, SLC27A5, SLC27A6, SLC28A1, SLC28A2, SLC28A3, SLC29A1, SLC29A2, SLC29A3, SLC29A4, SLC2A1, SLC2A10, SLC2A11, SLC2A12, SLC2A13, SLC2A14, SLC2A2, SLC2A3, SLC2A4, SLC2A4RG, SLC2A5, SLC2A6, SLC2A7, SLC2A8, SLC2A9, SLC30A1, SLC30A10, SLC30A2, SLC30A3, SLC30A4, SLC30A5, SLC30A6, SLC30A7, SLC30A8, SLC30A9, SLC31A1, SLC31A2, SLC32A1, SLC33A1, SLC34A1, SLC34A2, SLC34A3, SLC35A1, SLC35A2, SLC35A3, SLC35A4, SLC35A5, SLC35B1, SLC35B2, SLC35B3, SLC35B4, SLC35C1, SLC35H1

Column: jitc-12-4-s003.pdf-367-SLC35D1
Genes (55): SLC35D2, SLC35D3, SLC35E1, SLC35E2B, SLC35E3, SLC35E4, SLC35F1, SLC35F2, SLC35F3, SLC35F4, SLC35F5, SLC35F6, SLC35G1, SLC35G2, SLC35G3, SLC35G4, SLC35G5, SLC35G6, SLC36A1, SLC36A2, SLC36A3, SLC36A4, SLC37A1, SLC37A2, SLC37A3, SLC37A4, SLC38A1, SLC38A10, SLC38A11, SLC38A2, SLC38A3, SLC38A4, SLC38A5, SLC38A6, SLC38A7, SLC38A8, SLC38A9, SLC39A1, SLC39A10, SLC39A11, SLC39A12, SLC39A13, SLC39A14, SLC39A2, SLC39A3, SLC39A4, SLC39A5, SLC39A6, SLC39A7, SLC39A8, SLC39A9, SLC3A1, SLC3A2, SLC40A1, SLC41A1

Column: jitc-12-4-s003.pdf-368-SLC41A2
Genes (55): SLC41A3, SLC43A1, SLC43A2, SLC43A3, SLC44A1, SLC44A2, SLC44A3, SLC44A4, SLC44A5, SLC45A1, SLC45A2, SLC45A3, SLC45A4, SLC46A1, SLC46A2, SLC46A3, SLC47A1, SLC47A2, SLC48A1, SLC4A1, SLC4A10, SLC4A11, SLC4A1AP, SLC4A2, SLC4A3, SLC4A4, SLC4A5, SLC4A7, SLC4A8, SLC4A9, SLC50A1, SLC51A, SLC51B, SLC52A1, SLC52A2, SLC52A3, SLC5A1, SLC5A10, SLC5A11, SLC5A12, SLC5A2, SLC5A3, SLC5A4, SLC5A5, SLC5A6, SLC5A7, SLC5A8, SLC5A9, SLC6A1, SLC6A11, SLC6A12, SLC6A13, SLC6A14, SLC6A15, SLC6A16

Column: jitc-12-4-s003.pdf-369-SLC6A17
Genes (50): NHERF1, NHERF2, SLC6A18, SLC6A19, SLC6A2, SLC6A20, SLC6A3, SLC6A4, SLC6A5, SLC6A6, SLC6A7, SLC6A8, SLC6A9, SLC7A1, SLC7A10, SLC7A11, SLC7A13, SLC7A14, SLC7A2, SLC7A3, SLC7A4, SLC7A5, SLC7A6, SLC7A6OS, SLC7A7, SLC7A8, SLC7A9, SLC8A1, SLC8A2, SLC8A3, SLC8B1, SLC9A1, SLC9A2, SLC9A3, SLC9A4, SLC9A5, SLC9A6, SLC9A7, SLC9A8, SLC9A9, SLC9B1, SLC9B2, SLC9C1, SLC9C2, SLCO1A2, SLCO1B1, SLCO1B3, SLCO1C1, SLCO2A1, SLCO2B1

Column: jitc-12-4-s003.pdf-370-SLCO3A1
Genes (46): PRELID3A, PRELID3B, SLCO4A1, SLCO4C1, SLCO5A1, SLCO6A1, SLFN11, SLFN12, SLFN12L, SLFN13, SLFN14, SLFN5, SLFNL1, SLIRP, SLIT1, SLIT2, SLIT3, SLITRK1, SLITRK2, SLITRK3, SLITRK4, SLITRK5, SLITRK6, SLK, SLMAP, SLN, SLPI, SLTM, SLU7, SLURP1, SLX1A, SLX1B, SLX4, SLX4IP, SMAD1, SMAD2, SMAD3, SMAD4, SMAD5, SMAD6, SMAD7, SMAD9, SMAGP, SMAP1, SMN1, SULT1A4
